Gene lists read by software from the paper's tables and supplementary files (Rummagene). Names were converted to human gene symbols, whatever the organism studied; row order is not kept.

Genes (8): CXCR4, FOXA2, GAPDH, GATA4, NANOG, POU5F1, SOX17, SOX2
Column: mmc3.docx-0-Gene
Caption: Multimedia component 3

Paper: PMC8941170
